Paper: PMC2932736
Gene lists read by software from the paper's tables and supplementary files (Rummagene). Names were converted to human gene symbols, whatever the organism studied; row order is not kept.

Column: pone.0011796.s002.xls-HDF_1_shortestPath_txt-STable_2_79_HIV_dependant_factor_proteins_HDF_their_attacked_proteins_they_are_connected_to_and_targeting_viral_proteins
Caption: found that the majority of HDFs directly interacts with a targeted protein (Fig. 3B; **Table S2**)  79 HIV dependant factor proteins (HDF), their attacked proteins they are connected to and targeting viral proteins.(0.03 MB XLS)  Click here for additional data file
Genes (78): NCOR2, JAK1, ATG12, AKT1, SCFD1, EPS8, TMED2, DPM1, WNK1, ZNF354A, MDN1, GABARAPL2, FNTA, CLNS1A, H3-3A, PPIB, MPHOSPH6, IKBKG, LRIF1, THOC2, ETF1, RTN2, NDUFB7, ITPKA, KEL, NR0B2, RELA, RABEPK, LAPTM5, PURA, LCP2, STT3A, EDNRA, RAPGEF1, ARHGEF12, NUP155, SPTBN1, CTDP1, HUWE1, PIGH, RANBP2, PPP2R2A, PIGK, POLR3F, EGF, PSME2, IGHMBP2, AP2M1, ADAM10, BCL9, LPL, ERCC3, TFE3, PHF3, GCK, HIP1R, NUP153, DIMT1, PIP5K1C, KAT2A, CAV2, PNRC1, RUSC2, POLR1H, FHL3, TM9SF2, SPTAN1, NMT1, RAB2A, HNRNPF, ETHE1, DYSF, MED6, NUP85, POU1F1, MAP4, PLOD3, EGFR

Column: pone.0011796.s003.xls-HDF_1_table_txt-STable_3_shows_targeted_genes_that_appear_in_shortest_paths_to_HDFs_number_of_appearances_in_paths_TF_transcription_factors_kin_kinases
Caption: host proteins that are directly targeted by a viral protein. In Fig. 4A and **Table S3**  Shows targeted genes that appear in shortest paths to HDFs (#: number of appearances in paths, TF: transcription factors, kin: kinases).(0.03 MB XLS)  Click here for additional data file
Genes (45): EEF1A1, CAV1, UBE2I, MAPK1, CREBBP, XPO1, RELA, PRKACB, CEBPB, NFKB1, PRKCE, PRKACA, CDK2, MAPK3, TP53, PRKCB, LCK, VAV1, LYN, GTF2F2, PRKDC, CDK9, CASP3, XRCC6, KAT2B, NUP214, JUN, PRKCQ, CSNK2A2, PRKCZ, KPNB1, SRC, POU2F1, CCNH, EGR1, PIK3R1, NFKB2, RAN, PRKCA, PSMD11, GTF2H1, CDK7, PRKCD, CASP1, CDC42

Column: pone.0011796.s003.xls-HDF_1_table_txt-Unnamed_4
Genes (45): NUP42, GTF2B, PSMC6, PSIP1, CALR, ZAP70, RPL3, GTF2H3, YWHAQ, PSMC5, PSMC2, CCNT2, SMAD7, YWHAH, DHX9, PRKCG, HLA-DMB, ELOC, PSMC3, GTF2H4, AP2M1, RPA1, RACK1, NUP62, REL, SRSF1, BCL2L1, FAS, NUP98, SP3, CCNE1, ILF3, FOS, PIK3CA, CALM2, COPS6, BTRC, KPNA2, ACTB, XRCC5, NUP153, CCNT1, EIF2S3, PABPC1, GTF2H2

Column: pone.0011796.s003.xls-HDF_1_table_txt-Unnamed_8
Genes (45): CDKN1A, NCF1, PSMD1, AP1M2, PRKAR2A, EIF2S1, SF3B2, HSPA5, CANX, PSMB10, CD3D, HLA-DRA, PSMC1, PAK2, SLC3A2, SERPINA1, CD247, ACTG1, TAF11, ITGB4, HLA-DQA1, EIF5B, HLA-DMA, PSMA1, PSMC4, RFC5, ERCC3, THBS1, CUL5, CD59, KHDRBS1, PRKAR1A, WEE1, PPP1CB, ELANE, EIF2S2, TGM2, TAF6, H2BC21, KDR, SDHB, CTNNA1, PSMD7, PSMD3, ITGB2

Column: pone.0011796.s003.xls-HDF_1_table_txt-Unnamed_12
Genes (46): IL6, HLA-DOB, FASLG, PSMB3, PIK3CB, TAF9, TAF1, FKBP1A, PAK1, RFC3, RFC4, AP2B1, PSMB2, PSMB6, PSMD5, PSMD4, IRF1, CD3E, AP3D1, AGFG1, PSMD12, HLA-DOA, PSMA6, PSMA5, PSMA4, PSMB4, CCNC, HLA-DPB1, PSMD6, TNIP1, PSMA3, PSME3, SAT1, H3-3B, CDK8, PSMB9, GTF2E2, TAF12, PSME1, AP2S1, KRR1, CD3G, C3, PSMB7, ANXA2, STAT6
